Paper: PMC5955557
Source: Rummagene, which extracts columns of genes from supplementary tables. Genes are given as human symbols even where the study used another organism, and not in the table's order.

Column: pone.0197392.s024.xls-G_arboretum_and_G_raimondii-Unnamed_6; pone.0197392.s024.xls-G_hirsutum_and_G_raimondii-Unnamed_6; pone.0197392.s024.xls-G_barbadense_and_G_raimondii-Unnamed_6; pone.0197392.s025.xls-G_arboretum_and_G_raimondii-Unnamed_6; pone.0197392.s025.xls-G_hirsutum_and_G_raimondii-Unnamed_6; and 1 more
Caption: events were also demonstrated among G. raimondii, G. arboretum, G. hirsutum and G. barbadense (**S8 Table**)  Synteny analyses of PK genes in G. raimondii, G. arboretum, G. hirsutum and G. barbadense.Synteny analyses of PK genes bewteen G. arboretum A-genome and G. raimondii D-genome; bewteen G. hirsutum At-subgenome and G. barbadense At-subgenome; bewteen G. hirsutum Dt-subgenome and G. barbadense Dt-subgenome; bewteen G. hirsutum At-subgenome and G. arboretum A-genome; bwtween G. hirsutum Dt-subgenome and G. raimondii D-genome; between G. barbadense At-subgenome and G. arboretum A-genome; and between G. barbadense Dt-subgenome and G. raimondii D-genome are provided in sheets 1–7, respectively.(XLS)  Click here for additional data file
Genes (7): ACKR2, CENPX, DIO2, DIO3, MAB21L3, UBA7, USE1
